Gene lists read by software from the paper's tables and supplementary files (Rummagene). Names were converted to human gene symbols, whatever the organism studied; row order is not kept.

Genes (10): CCR5 CCR3 CCR2 CCR9 CCR8 CCR6 CX3CR1 CCR4 CCR7 XCR1
Column: v1.xml-Table_2-Patient

Genes (7): CCL4 CCL11 CCL5 CCL1 CCL7 CCL16 CCL3
Column: v1.xml-Table_3-Patient

Paper: PMC2805085
